Gene lists read by software from the paper's tables and supplementary files (Rummagene). Names were converted to human gene symbols, whatever the organism studied; row order is not kept.

Genes (19): ABHD11 ATG4D C6orf136 CDH3 DUSP28 FGFBP3 HRH1 ITGA3 KLF10 LIMA1 MAP4 MYO1B PANX1 RAB31 REPIN1 USP21 VDR ZNF48 ZSCAN16
Column: 41419_2025_7507_MOESM1_ESM.docx-0-Up-regulated_genes_in_HRH1_high_comparing_with_HRH1_low_patients

Genes (17): ACP6 ACTN1 C2orf68 CAP1 CNNM3 DOCK5 ELK3 FMNL2 LUZP1 MEAK7 MRPL34 PTPRE RBBP8NL SLC16A1 SLC31A2 SPHK2 TOR3A
Column: 41419_2025_7507_MOESM1_ESM.docx-0-Up-regulated_genes_in_HRH1_high_comparing_with_HRH1_low_patients_1

Genes (18): BNC1 FBRSL1 ITGB1 KIFC3 KLF7 LAMC2 MICAL2 NEDD4 RPP25 RTL8B SLC12A4 SMARCD2 SUSD4 TGFBR2 TSSK6 VCL ZNF672 ZNF692
Column: 41419_2025_7507_MOESM1_ESM.docx-0-Up-regulated_genes_in_HRH1_high_comparing_with_HRH1_low_patients_2

Genes (18): C1orf35 CA2 CAV1 CDCP1 CRYGS EHD2 FIZ1 ING5 KCTD11 MICAL2 MSN NARF PXN SFXN3 STRADA TUBB6 ZNF768 ZNF789
Column: 41419_2025_7507_MOESM1_ESM.docx-0-Up-regulated_genes_in_HRH1_high_comparing_with_HRH1_low_patients_3

Genes (20): ANKMY1 ANO6 ATP6V0E2 BDKRB2 CAB39 CAV2 CHTOP CLCA2 CREB3L4 D2HGDH DYNLT2 FLNB HAUS8 LAMA3 MAP3K20 MLLT6 NT5E SGF29 TIGD3 TMEM92
Column: 41419_2025_7507_MOESM1_ESM.docx-0-Up-regulated_genes_in_HRH1_high_comparing_with_HRH1_low_patients_4

Genes (27): ADAM12 BDNF C2 CCL20 CDKN1A CSF2 DUSP1 ENO3 FAP FCGR3B FN1 HSD17B10 HSP90AA1 IL11 IL23A IL6 NOP58 NPPB PDE4A PRPS1 PSMC3 RRAD SRM TGFBR1 TGM2 TUBA1A TUBB2A
Column: 41419_2025_7507_MOESM1_ESM.docx-1-Down-regulated_genes_in_shHRH1_group

Genes (27): ACVR1 ANXA8L1 ASS1 BCL9 BMP2 CAV2 CCNG2 CHST11 CNN2 COL4A2 DSC2 F2RL1 FNDC3B HSPB1 ITGBL1 ITPR2 KRT14 LAMC1 MAP3K1 MBNL2 MYO1C PDE7A PIM1 PODXL RAB31 RHBDD1 SREBF2
Column: 41419_2025_7507_MOESM1_ESM.docx-1-Down-regulated_genes_in_shHRH1_group_1

Genes (26): ACP3 ALPP CFH ENPP1 F3 GDF15 HCAR2 HES1 INHBA INPP5D ITGAV KRT5 NBEA NR4A1 NUPR1 PDGFA PTPRK RNF152 RUNX2 SCD TENM4 TIMP3 TP63 TWIST1 VIM VIPR1
Column: 41419_2025_7507_MOESM1_ESM.docx-1-Down-regulated_genes_in_shHRH1_group_2

Genes (26): ACSS2 ACTA2 AHNAK CCN5 CSPG4 FERMT1 FOS FST HTRA1 IL1A ITGA6 JAG1 LAMC2 LEF1 LOXL2 LTBP1 LTBP2 MYLK NCAM1 NOTCH1 PLA2G4A S100A10 SERPINE2 TSC22D3 VEGFC XBP1
Column: 41419_2025_7507_MOESM1_ESM.docx-1-Down-regulated_genes_in_shHRH1_group_3

Genes (19): ABCA1 ABCG1 BGN DUSP4 FGF2 HSPG2 ID1 ITGAE ITGB1 ITGB6 KDELR3 MSN NLRP3 P2RY6 SOX4 TCF7L1 THBS2 VCAN VCL
Column: 41419_2025_7507_MOESM1_ESM.docx-1-Down-regulated_genes_in_shHRH1_group_4

Genes (10): CSF1 FBLN2 IGFBP7 ITGB2 JUNB NOS3 PDCD4 PSAT1 PTGS2 RARG
Column: 41419_2025_7507_MOESM1_ESM.docx-2-Upregulated_genes_in_shHRH1_group

Genes (10): ANKRD1 BHLHE40 CCR1 COL6A3 INHBB MMP11 MMP14 MRC2 TGFBI VEGFA
Column: 41419_2025_7507_MOESM1_ESM.docx-2-Upregulated_genes_in_shHRH1_group_1

Genes (10): COL5A1 EREG FOSB FOXO1 ITGA3 NEDD9 SMAD6 SMAD7 TXNIP ZFP36
Column: 41419_2025_7507_MOESM1_ESM.docx-2-Upregulated_genes_in_shHRH1_group_2

Paper: PMC11926216
